Gene lists read by software from the paper's tables and supplementary files (Rummagene). Names were converted to human gene symbols, whatever the organism studied; row order is not kept.

Genes (7): PKM, YAP1, GAPDH, FSTL3, LDHA, HK2, SLC2A1
Column: Data_Sheet_2.docx-0-Antibody; Data_Sheet_2.docx-1-Gene
Caption: to the manufacturer’s instructions. GAPDH was used as loading control. Primers are listed in **Supplementary Table 2**  Primer sequences  Click here for additional data file

Paper: PMC8355564
